Paper: PMC8267839 (part 1 of 2)
Gene lists read by software from the paper's tables and supplementary files (Rummagene). Names were converted to human gene symbols, whatever the organism studied; row order is not kept.

Column: cn1c00133_si_003.xlsx-Fig_1A-C_and_Fig_S1B-Unnamed_1
Caption: cn1c00133_si_003.xlsx
Genes (62): HTRA1, UCHL1, CTSZ, CPM, F2, SEC11A, UQCRC2, LAP3, HP, PLG, CAPNS1, CNDP2, PRSS1, PMPCA, LONP1, ADAM10, PCSK1, PCSK2, PMPCB, CPQ, ECE1, LNPEP, TPP1, ECE2, USP5, MBTPS1, OTUB1, CPB1, CAPN1, ACY1, DPP6, CTSD, ADAMTSL2, LGMN, CTSO, CTSW, HTRA2, CTSA, TPP2, SRI, CTSF, CLPP, MASP1, UQCRC1, PAMR1, CPE, DPP7, CTSH, AFG3L2, MMP2, PITRM1, CTSB, PSEN1, CAPN5, PARL, SCPEP1, CPD, METAP1, ERAP1, USP9X, DNPEP, CTSC

Column: cn1c00133_si_003.xlsx-Fig_1A-C_and_Fig_S1B-Unnamed_6
Caption: cn1c00133_si_003.xlsx
Genes (15): GAL, SCG5, VGF, SCG2, SCG3, NMB, NPY, PENK, NXPH1, DBI, ADM, NPPA, PCSK1N, CHGA, CHGB

Column: cn1c00133_si_003.xlsx-Fig_1A-C_and_Fig_S1B-Unnamed_10
Caption: cn1c00133_si_003.xlsx
Genes (1911): THBS3, RPL8, NRSN1, CUL7, MCF2, PTMA, ERO1A, WDR7, ALYREF, SDF4, ABCE1, DDX21, RAE1, TOM1L2, B3GNT4, PACSIN2, LDHA, IL34, NDUFA6, TPPP3, MAL2, TUFM, GALNT17, MDH1, LIMA1, GAPVD1, RAB23, RPL36, ACTR1B, PCK2, EEF1B2, CDC50A, RPL10A, MAP3K4, YWHAZ, VPS45, TSLIG3B, RRP12, ANXA6, LANCL2, GLUD1, SNTB2, MRPL40, GNB1, ECI2, HDLBP, ITM2B, ACTN1, EHD1, MTCH1, TFRC, CHST14, NOLC1, EMILIN1, TXN2, MMUT, FUS, FKBP2, GNG12, AHCYL2, VPS13C, APPL1, ATP6V0A1, NAP1L4, GNA13, RPS12, REEP5, NDUFB8, PTBP3, SYNGR2, CYP11A1, MX1, LCAT, S100A4, SFXN1, NSFL1C, CHMP4B, ERLEC1, RAB21, ARHGAP17, ASIP, PRAF2, DDX17, RAB1B, ANXA1, TMCO1, PCDH7, CD151, CNOT1, TIMM13, ACP2, PGK1, ARL8B, GCSH, PPIA, SEC63, PGF, SF3B2, DHX9, MRPL41, RPS27A, SGSM2, LMNB1, RAP1A, AIFM1, GALC, SPPL2A, MT-CO3, COX7A2L, LMNA, ATP6V1D, FOCAD, GAR1, RELL1, HMGB2, LAMA4, AASS, VAPA, SEPTIN8, TPR, TMED9, HBS1L, FKBP8, TMEM11, ACO2, RCN1, SYNGR1, TINAGL1, TKT, RTCA, THSD7A, RPL22, TXNDC5, UBA1, HSDL1, TOP1, UBA6, HMGB1, PRELP, EMC8, ST13, SVOP, PHB2, GOT1, PRXL2B, SEPTIN7, MYRIP, VMA21, DCLK1, AARS1, HEBP1, PPP2CA, ACSL1, STAT5A, DYNLRB1, ACAA2, DMXL2, RPS9, RALA, FAM20B, UNC5C, PNMT, DNAJC11, ANXA3, NARS1, LRRC57, CYB5D2, LSM14A, LGALS1, EWSR1, HSD17B12, PDCD6IP, SLC25A5, MT-CO2, TCP1, SDHC, HNRNPLL, PLEKHB1, FHL1, RPLP2, SEC23A, PARS2, SRSF7, CCT2, CAMK2D, SF1, RPS13, NT5DC2, WBP11, DNAAF5, RRAGD, OS9, FBLN5, GPD2, MBLAC2, TUBB6, PRDX2, LAMTOR2, NEFL, COL6A3, RPL23A, DYNLL2, TIMM10, ALG1, GNG4, AP1M1, MYL6, VPS16, CS, G6PD, COL14A1, NCKAP1, LARS1, ALDH3A2, EDC4, POFUT1, FUCA1, AK4, AGK, SFRP1, SUPT16H, ADD1, MTHFD1, RNF11, HADHA, NEFM, GAS6, RPL38, PRDX4, SERBP1, SEC61A1, KLC4, LSS, ALDOC, GRK3, H2AZ1, RPL30, PGLYRP1, RPL36A, VAMP8, H1-4, TMEM14C, VCPIP1, NDUFA5, GPSM1, MYBBP1A, GTF2I, GNB3, RRAS, SNX18, ATP5MG, EXOC4, NAXE, EIF4A3, RPH3A, EEF1A2, RPS25, C7, MAPK14, CKMT1B, TMED8, CPNE1, COL1A2, POFUT2, HSPA2, RPS3A, FASN, SPON2, MCFD2, GOLGA7B, ACTB, TMEM63B, AAK1, FIS1, SNAP25, VAPB, WDR18, EHD4, MAN1C1, NOP58, RELN, MMS19, MGST3, GALNT16, TUBA8, SPTBN1, SUN2, DDRGK1, SLC25A13, MSMO1, SYNM, UBE2L3, MT-CO1, PLSCR3, LPP, HEXA, ETF1, ABHD11, FMR1, PFKP, TNS3, ACTR1A, OLFML3, SEL1L, ZC3HAV1, CISD1, AP2B1, RAB4A, AVEN, RAB39A, MRPS30, MIOS, KRT2, NADK2, APOOL, RUFY1, SLC25A3, GBF1, GNB4, CAMK2G, PTPRN, MOV10, PCBD1, RAB15, MRPL15, BMP3, CHCHD6, FAM3C, RPL35A, BCAT2, NDUFB3, ACLY, GHITM, MAN2B1, IDH3G, MAOB, CLGN, PRKAG1, CYP7B1, NUCLEOLIN, PPT1, STX6, MINPP1, KRT5, MEST, TTC19, CXCL12, FAM162A, RAB14, RTL1, MACROD1, MAP2K2, RAC1, NPTX1, RAB1A, GNAZ, SEPTIN9, HEXB, HMGN1, FAF2, HSPA5, PPA2, PRDX3, PCCB, NOP2, U2AF1, TAPBP, CNPY2, PDIA6, VAMP3, PLEC, IFT122, HSD17B4, MAPRE2, HSD11B2, TRMT10C, RPL9, RAB3A, SSR1, MTX1, ATP5IF1, KIF5C, BRIX1, SLC25A1, GLG1, CCT3, NUCB1, PTPRK, MAP1B, SYNCRIP, GET3, ATP9A, SYN1, LRP11, SULT1A1, TRIM25, LYPLA1, CHCHD3, FGG, DBH, FKBP3, RPS16, SLC9A9, ECH1, DPYSL2, QPCT, COL6A1, RAB6B, ACTR2, MATR3, HS6ST1, RPS6, PARP9, INPP5B, PAM, NAPA, ANXA7, RAB7A, NDUFV3, TAGLN, HSPA8, SNRPD2, EPM2AIP1, PDIA5, GCDH, CAPZB, STAT1, ARMCX3, MIMS2, ATP1B1, RAB2B, MAN1A2, CAV1, TMED10, HNRNPD, NCLN, LMAN1, ARL15, PRKAR2A, UBA5, FARSB, ADH5, B3GNT2, SCARB2, PBDC1, ACTR3, TBL2, TUBB4B, MBNL2, OSTC, CORO1C, DIRAS3, UBAP2L, SYTL4, ST8SIA3, CAT, ETFDH, H2BC3, PEF1, MRPS35, SERINC3, TRIM28, RUNDC3A, ANXA4, DCN, TJP1, CNN1, LYRM4, AIP, NPTX2, DPYSL3, MRPS23, VCP, MLEC, ABCB7, TMX2, PREB, YWHAE, SERPINH1, GGT7, CYB5A, AKAP12, NAP1L1, LBR, PKM, VKORC1L1, MFAP4, EFNA1, FAIM2, RPS28, RPS7, TPD52, RUFY2, FSTL5, EIF2S1, HNRNPH3, TUBB, YIF1A, OXCT1, TRA2A, B4GALT3, BMP1, FKBP1A, RIC8A, GNAO1, RPL26, FBLL1, NHLRC3, RER1, MTFR1L, SUPV3L1, CRIP1, PEA15, SCUBE2, PSPC1, PLOD3, NQO1, GPX1, ATP5F1A, ST6GALNAC6, UBXN4, TXNL1, TTR, EIF5A, RPS2, BSG, FAM20A, AGL, MFGE8, PRKACA, DLAT, ATP6V0C, RALB, GFRA1, ERP29, RPL29, PTDSS1, SYT1, PSMA6, RPL3, ATIC, ATP6V1H, MYH9, PTGES2, SLC25A20, RAB8B, PACS1, RPS11, KGD4, ARMC6, ABHD17B, NUMA1, GLIPR2, CCT7, KHDRBS1, SOD2, S100A10, SERINC1, RPS15, WASF2, TNFSF12, MRPS18B, PC, FSTL1, ZYX, STXBP1, COL4A2, DNAJB1, DNAJC10, SUCLA2, RIGI, HSPA13, FLOT1, PSMC6, DAD1, TMTC1, ETHE1, ASPH, LTBP3, AHNAK, CCDC47, ASAH1, GFM1, ABHD17A, PSMC3, SQSTM1, TMEM33, COPE, GORASP2, PRKACB, HARS1, CD58, TMEM256, H1-10, IDH3B, HRAS, HSP90B1, MRPL20, IPO5, SNAP29, RPL6, TIMP2, ACSL4, TMX4, CALD1, TMX3, ANKFY1, PSAP, RAB5A, AGRN, LAMC1, RELCH, SSR4, FLOT2, HSP90AB1, TFAM, EIF3D, RPS29, SRC, ABHD16A, RIMBP2, TNPO1, FAM91A1, DDX18, CAMK2B, ACOT9, TMEM184B, ELMO1, SYT5, APOA4, TTLL12, STAMBP, SLC35D3, RPS19, FECH, PYCR2, LAMTOR1, INA, SUCLG1, ANXA2, CRIP2, VPS35, MACF1, NDUFS4, CD81, RPSA, B2M, RECK, C1GALT1C1, COX7A2, SRP72, CST3, PRKAR1A, PARK7, CREG1, RAB33B, CDK5, SNX4, MTDH, SIK2, CAND2, ETFA, LAMTOR3, ATP6AP2, AKR7A2, PCOLCE, MRPS7, MGAT5, HK1, EIF3CL, CROCC, CAVIN1, CLINT1, SYNPO2, SEPTIN6, DDX31, TSFM, PRPF19, RPS5, CHST1, PICALM, LAMA2, PRKAR2B, MYH11, GMPR2, HP1BP3, PI4K2A, SERPINB6, CSRP2, DLST, RAB33A, KIF5B, SLC25A15, NDUFS1, GSR, PSMD1, AP3B1, H1-0, GAB2, AKR1A1, VSTM2L, SLC38A11, HNRNPAB, POGLUT1, GCN1, TARDBP, LNPK, MESD, GNL1, RAN, EIF3M, ARFGEF3, HPCAL1, PDIA4, NIPSNAP1, PIGS, TPI1, TGFB2, ELN, CD46, DENND5B, SRSF10, MSN, NECAP2, ANP32B, MGST1, SAMM50, SMAD3, B3GALT5, CD47, GPHRA, VPS50, EIF3H, IMMT, RPS3, SPON1, CNOT7, LMAN2, EFEMP1, THBS1, PRDX1, DDX6, PGAP1, SDCBP, EZR, TSPAN7, CAD, ITFG1, PDS5B, ANXA11, SNRNP200, RPL27A, VWA5A, ATP8A1, DHX30, POMGNT2, KIF21A, ACTG1, TCN2, RPL27, RPL18, CCNYL1, IL17D, HNRNPL, SV2A, BMP7, PRNP, CNN3, DPT, SLC2A1, PLXNB2, ALDH6A1, CD9, ATP6AP1, FARP1, TIMM9, TNFRSF6B, GUSB, HNRNPM, FBN1, ATP6V1G1, SCAMP3, NDUFS6, NCSTN, CELSR2, SERPINA3, ATP5PB, AK2, S100A11, ADAM15, COPA, HSD17B7, ARMCX2, SEPTIN11, BASP1, RAB3C, HSPA1A, CHID1, AP1S2, PLIN4, ARHGEF7, MRPS26, BRI3BP, DERA, SH3GLB2, RPL28, AEBP1, PEX14, SNRPD1, EPB41L2, GDAP1, ARPC4, TMED5, ATP5PF, MVP, P4HB, CHPF, AP2A1, GLA, PTGR3, FAM20C, SLC25A6, PBXIP1, SEC24D, RAB39B, TMEM43, PRKCB, SEC31A, NPTN, ATP5MK, DNTTIP2, C1QL3, IDI1, ATP5PO, STXBP5, IARS1, SHMT2, TUBB4A, YKT6, STRN3, MAP6, SRSF3, PECR, SPP2, GNG7, CD44, RAB8A, THRAP3, NCALD, EPDR1, CNP, HNRNPH1, TOP2B, DDX5, SPOCK2, C1QBP, ITGBL1, LRP1, SEPTIN5, NIPSNAP2, ENO1, RPS10, STX7, ATL3, PTTG1IP, ATXN2, STX12, HNRNPA0, HSPB6, TIMM50, HSPA12A, DCTN2, GDAP1L1, COL4A1, ATP2A1, CALM3, TRAPPC11, FDX1, CSE1L, RUFY3, BCKDHB, EIF3A, SEH1L, GNG2, CDC42, RPS14, DNAJC5, PDLIM4, CACNA2D3, MGAT1, PDHB, RPL31, PRXL2A, SQOR, NDUFB11, ACSM1, RAB3D, GNAI2, DNM1L, PYCR3, CNTFR, KIF3B, OGFOD3, MTAP, HNRNPA3, GNG10, RPS24, UBQLN2, MFAP2, STX1B, CBR1, NLRX1, PTPRF, ATP6V1F, SND1, CMTM7, CD63, TBC1D4, ARF4, PSMC4, VAMP1, RSL1D1, GNG5, STAT3, NDUFB5, DCTN1, BTD, RBM14, SYT7, HIBADH, MAGOHB, PPIB, LIPE, MOXD1, RPL24, ST3GAL6, MYDGF, NAXD, ALDH18A1, PRDX5, RNF144B, MPZ, ANP32A, SET, BPHL, TDRKH, PSIP1, CANX, ARSA, ABHD12, PPP6C, DGKH, ATAD1, COPB1, VCL, RPH3AL, DRG2, EIF3I, MECR, SNU13, RSU1, COXFA4, TPM3, RAB12, MCU, HSP90AA1, LTBP1, RPN1, CYFIP1, DYNC1LI1, ERP44, ATP5PD, WDR37, GALNT18, RCN2, CPSF6, EMD, LAMB1, ETFB, SEC23B, GPX4, SAR1A, PDHX, PTPN9, PAK4, MT-ATP6, FDFT1, RPL7, PDPR, VAT1, FAU, STAU1, TOM1, EHD3, OLFM1, RETSAT, ATP6V1E1, LCN2, SDHB, LAMTOR4, SLC2A13, ARPC3, TMED4, SRPRB, SEPTIN4, SNX9, CACYBP, CMAS, HEATR1, MYO1C, ME2, NNT, PAPSS2, HSPA9, TECR, GFPT1, CNOT3, NCOA5, PARVA, HADHB, CNOT9, CCT4, EIF3L, CYP20A1, RPLP1, RPL13A, ERLIN2, MAPK1, SPCS2, TRIOBP, SLC25A12, HNRNPK, GLB1, DYNC1LI2, SNRNP70, NPC2, BUB3, SYT13, NFS1, H1-2, SERPINI1, SKIC3, PAFAH1B1, POLR1C, CCT8, SLC25A11, RAB11B, EMC2, TGFB1I1, CSRP1, AIMP2, CA11, SLC35G2, GPAA1, SBDS, L1CAM, TMED2, SCCPDH, COX17, SDR39U1, GOLT1B, CLTC, ARHGEF17, MOGS, TMED7, ILK, MAN2A1, NUP93, ALB, AOX1, NIPAL2, RALY, METRN, RAB9A, GNA11, MATN2, MAPT, TIMP1, RPLP0, MPC2, COPG1, ATP8A2, HTATIP2, LDHB, FBXL20, SPRYD7, DNAJA2, HNRNPU, UBTF, PSMA2, ARFGAP3, EIF3E, RTN1, FKBP11, DDOST, SFXN3, EBNA1BP2, ZDHHC2, RAPH1, OTUD6B, EIF4G2, STT3A, NDUFA10, PPP2R1A, RPS6KA3, PTPN11, YWHAG, PRKCSH, DGKQ, ABCB8, ERGIC1, ATP5F1C, SEC24B, HINT2, RBP4, KPNB1, ALDH9A1, VWF, UQCC2, SMC3, FHL2, MRPL9, FABP3, MBOAT7, TLN2, CRELD2, EIF2A, DHRS7, RPL11, PDCD11, UBXN6, FKRP, TJP2, MAN2A2, TMEM167A, PSMC1, PPP2R2A, NIPSNAP3A, CADPS, IDS, CD59, COL1A1, FGB, KIF1A, SNX3, PSMD7, NDUFA13, PDLIM5, PSMA5, ABCF3, GLDC, U2AF2, UGP2, SNX5, NDUFS5, FAM162B, RAB10, MAN1A1, PABPC1, RHOA, CPNE3, GTPBP1, RAB5B, MADD, ADPRH, PABPC4, RP2, GLS, UXS1, MANF, PGRMC1, PTGES3, DNAJB2, ARL6IP5, CKAP4, SRSF2, CRYAB, RPS21, LRPAP1, USE1, RPN2, MAP1A, TXNDC12, VIM, ARL1, CCT5, CSDE1, OAT, SUCLG2, B4GAT1, SELENBP1, CHST6, CKB, CPNE2, LETMD1, CSNK2B, SCO1, ARFGAP2, DIABLO, ZDHHC20, ELAVL1, KRT18, KRT81, SSBP1, PCYOX1L, GART, ITM2C, CALR, CAVIN2, SSRP1, PRKCA, OCIAD1, KRT10, FBL, TUBB3, PSMD4, DEK, GPX3, CLCC1, HNRNPC, ACSS3, MAP2K4, TPD52L2, NOP10, EIF3B, PCMT1, PSMD11, ABAT, CPOX, NDUFAB1, GAPDH, HSPB1, HADH, DES, FH, PSME1, VWA5B2, HYOU1, PGAM5, RAB6A, ATP5F1D, RPS20, LAMP1, PIGT, VSNL1, TCAF1, STIP1, ITGB1, CHSY3, IVD, RPL18A, NAGA, VDAC1, RAVER1, FKBP5, GSTM1, GSTP1, ZW10, ANXA5, SELENOF, NSF, ABCF2, PRPF8, UPRT, HSD17B11, RASAL1, RAB5C, PALLD, CFL1, TMX1, MRPL38, TIMM44, SEC61B, TSPAN6, CAND1, RPTOR, ARL3, EPHX1, ARF6, PNP, COL18A1, ALDOA, DBT, PEG10, PGD, PCBP2, MEAK7, PHB1, ACADM, MMGT1, SLC18A1, MT-ND5, TOLLIP, CDS2, LRRC59, IDUA, NDUFA8, PHKB, EIF4A2, VPS51, KRT19, TXNRD2, UCKL1, NAPG, C8A, PIN1, XDH, NDRG3, ALDH2, NDUFS3, WDR1, NCEH1, AKAP10, EIF1, NPDC1, MT-ATP8, HSDL2, NID2, MYO5A, STOM, GC, ASCC3, POMGNT1, DPY19L1, NDUFV2, RPL12, RAB37, ERH, NDUFB4, DAG1, CDH1, RPS8, ESYT1, ACADL, IFI30, EXOC1, SMOC1, SGSM1, TWSG1, NDUFS8, PDCD6, CUTA, MPO, FXR2, MAGED2, TMED1, GSTZ1, DSTN, MT-ND1, ANO6, KANK4, WDR11, MLST8, ACYP1, SRPRA, RPL23, RPS27L, SLC18A2, BGN, CHST12, NDRG1, MAPK8, MDH2, RHOQ, ESYT2, ANKMY2, SEC61A2, HMOX2, TNC, PDLIM1, WBP2, OSBPL8, EIF4A1, PSMD2, SRSF1, PRDX6, CRAT, EIF4G1, KCTD12, RPL4, MPDU1, NENF, RPS17, GSN, ARHGEF28, RACK1, RPL39, ROBO1, EHD2, SYNJ1, GNAI1, TOR1AIP1, DDX39B, PURA, GOLGA2, DECR1, EFTUD2, ATP2A2, CD74, TRAP1, DYNC1I2, SLC24A2, ECHS1, ATP6V1C1, DLD, PTPRN2, USO1, GNPTG, DDX3X, LGI1, RAB31, ARCN1, B4GALT4, ARHGAP1, SLIT3, LASP1, B3GALNT1, DNAJC19, PCBP1, GLYR1, FCGRT, COL12A1, YWHAB, PSMC5, CLPTM1L, EIF6, APOO, XXYLT1, VAMP7, LACTB, MYL12B, GNAS, B4GALT1, APLP2, ST3GAL4, HTATSF1, PNPLA6, YWHAQ, EPB41L3, ARMCX1, RDH11, SIDT1, BAG6, PTGDS, PDIA3, AP1B1, CSNK2A1, FXR1, APEX1, MECP2, TIMM21, UBR4, ZNF207, RALGAPB, VWA1, SRSF11, DYNLT3, CYP27A1, CANT1, RNASE4, RTN3, VPS11, NDUFB9, PLXNA4, HACD3, DNAJA1, PDCD4, PTPN6, HDAC5, GANAB, TH, ACADVL, PGRMC2, LAMA5, MAP2, DDB1, NME3, RUVBL2, AUH, EMC6, KHSRP, VAC14, ATP1A1, PSMD5, TMEM126A, EIF3F, CYB5R1, RGN, NDUFB7, CYB561, XPO1, EEF2, AGO2, DKK3, DMD, RNASEK, MFF, PTPN23, EPB41L5, RPL32, GATD1, ARPC2, DMAC2L, STIM1, SIRT5, ACSF2, MTHFD1L, PDXK, NOP56, LETM1, NDUFA9, FLNC, HAGH, RTN4, IFIT5, GSTM3, DHX15, HFE, ABHD6, RPS27, IGF2R, GDI2, LCLAT1, STXBP3, RAP2B, PGAM1, FLII, RARS1, BANF1, SYP, CACNA2D1, ANO10, RHOT1, MYH10, CDH2, TAGLN2, MAT2A, EEA1, ECHDC2, STRAP, MANBA, MPZL1, RHOT2, DDC, TXN, FGA, LOXL3, CAMK1, DCP1A, KRT24, RBMX, HNRNPA1, HIGD2A, RNH1, CALU, ARPC1A, GDI1, GOT2, MTX2, LUM, CTNNB1, SLC7A14, RHOG, NMRAL1, MACROH2A2, EMC1, CAPZA2, AP2M1, SUOX, G3BP2, PKDCC, PYGB, VDAC3, SCIN, ZNF512, ACADSB, VAT1L, VTI1A, PDHA1, CHMP5, GLOD4, VARS1, QDPR, CD200, HOOK3, KARS1, PRPS1, SLC25A4, PA2G4, VAMP2, MSRA, HSD17B8, APOE, RPL5, RAB18, NFU1, SARM1, PPP2R5D, ATP5F1E, CNTN1, NDUFC2, GLRX5, FUBP1, UPF1, PLBD2, UGGT1, TCOF1, GNAQ, HPRT1, SFPQ, FAM120A, CLYBL, RBM3, KRT8, RAB34, DPM1, MAP4K5, RAB3B, IDH3A, TPM1, PDLIM7, SPTAN1, LY75, DOCK7, SH3GLB1, TOR2A, FLNA, MYCBP, DHRS4, RDX, FKBP7, GIT1, PTBP1, ATP5F1B, ANKIB1, NDEL1, CAP1, ROGDI, MRAS, HIBCH, PNPT1, IDH2, PPP1CA, AP2S1, HNRNPUL2, HNRNPF, TOMM70, APMAP, ACSL6, TCP11L1, AFDN, LMOD1, PFKM, ECI1, MPHOSPH10, OCIAD2, SIL1, EIF3K, MTOR, NDUFA2, TSPAN13, SORT1, NDUFB10, TUBB2A, LRRC47, MAPRE3, AP3M1, EIF2S3, RAB35, ATP6V0D1, SCFD1, AHSG, GALNS, MAVS, ESD, COBLL1, RAB2A, FAHD2A, TLN1, ITGA1, ACAD10, MICU2, PPM1L, ATP5ME, COPG2, CD177, SCFD2, GNB2, STAR, HINT1, PSMD6, CNPY4, ARL8A, STUB1, TSNARE1, DARS1, GBA1, PYGL, PLEKHA5, ST3GAL2, SURF4, ALDH1A1, CPT1A, THNSL1, RPL37A, BCKDHA, PIK3R4, EXOC8, TAGLN3, RPL34, SSC5D, DDX1, B3GAT3, BPNT2, RAP1B, IGFBP7, ABHD10, HNRNPR, ILF2, SLC25A22, H3-3A, RPL19, LAMB2, FARSA, ACADS, ARHGDIA, LIMS1, ACTA2, DNAJC13, SCAMP2, PRUNE2, TIMM8A, GRPEL1, NDUFV1, ARF1, HRG, OGDH, SEPTIN2, HSD17B10, EEFSEC, AP3D1, DKC1, LRPPRC, RAB27A, ELOB, DYNC1H1, COPB2, CST6, EPB41L1, TGFBI, PPEF1, RPL14, DNM2, M6PR, ATP5MF, GRIPAP1, DCX, ATP6V1B2, L2HGDH, APLP1, RPL10, ATP13A1, FNDC3A, FLNB, GALNT2, UBQLN1, UBE3B, SUB1, HSPG2, PTGIS, SOD1, UFL1, ANP32E, MAOA, PCYOX1, PTK7, RPL7A, CISD2, CRP, RIPK2, MYO6, LIN7C, ACTN4, RUVBL1, ABCF1, ABCB1, AP1G1, KTN1, PCCA, SDHA, LAMTOR5, SEC24C, EMC3, PSMD3, STT3B, NME2, FAM120C, SNX2, CRMP1, HSPD1, ACAT1, WASL, EPRS1, GOLGA7, MRPS27, LMNB2, PLD3, SYN2, SORBS3, LAMP2, OPA1, GRN, VPS26A, WDFY1, DGKK, SLC29A1, MCCC2, RNF31, STOML2, LGI3, SYPL1, ARMC10, FN1, PFKL, PEBP4, RBM39, PARP1, MFSD6, MAP1S, DNAJA3, HMGN2, COMMD3, LMF2, SERPINC1, SEC22B, ALDH5A1, TMPO, HGSNAT, VAMP4, RPL13, NPM1, UNC119B, DNAJC3, MGST2, BCAP31, ADH1C, COQ6, ATL1, RTCB, NONO, RAB24, STK26, RETREG3, NIBAN1, TMEM109, ILF3, H2AX, ELOC, RNASET2, SORD, CYB5B, ABR, NPC1, RPL21, TMBIM1, PIP4P1, CKAP5, EEF1D, SKP1, G3BP1, MAP4, GSTA4, NIFK, NDUFS2, AIMP1, CPNE5, CARM1, RPS26, TSPO, LANCL1, NDUFA7, IQGAP2, TRA2B, COL15A1, SEC62, OPA3, NID1, SCAMP1, CNPY3, RPS18, RPL35, DGKA, MTCH2, POR, CLASP2, FUNDC2, CAPRIN1, RRBP1, VDAC2, EEF1G, NUCB2, PEBP1, ATP6V1A, COQ5, HNRNPA2B1, SEC13, CAPZA1, ADAM9, LOXL1, MTARC2, CYSTM1

Column: cn1c00133_si_003.xlsx-Fig_1D-Proneuropeptide; cn1c00133_si_003.xlsx-Fig_2C_D-Unnamed_13; cn1c00133_si_003.xlsx-Fig_9B_D-Gene_name
Caption: cn1c00133_si_003.xlsx
Genes (12): SCG5, ADM, PCSK1N, NPY, NPPA, CHGA, CHGB, SCG3, VGF, GAL, PENK, SCG2

Column: cn1c00133_si_003.xlsx-Fig_1E-Gene_name; cn1c00133_si_002.xlsx-CG_peptidomics_T0_unique-Gene_name
Caption: cn1c00133_si_003.xlsx
Genes (155): PDHX, COX8A, CHGB, DNASE2, VWA1, GAL, DNAJC5, BACE1, GAPDH, CYB561, VWA5A, PKDCC, LAMTOR3, CLU, AK4, CTSD, ATP6AP1, ARL8A, SIDT1, GALNT16, NPPA, ADAMTS12, B4GAT1, FBN1, GNAS, LTBP1, VAT1, ANXA2, MAN1C1, HSD17B10, VGF, VSTM2L, SEPTIN2, MAN1A1, HSPB1, MACROH2A1, B2M, DKK3, CELSR3, CSN2, COXFA4L2, H2BC5, CDH2, PCLO, PCSK2, SCG3, PPIB, ANXA1, SRRM1, SERBP1, SEZ6L2, ADM, ADAM22, LRRC27, ITM2B, TTR, STC1, GLB1, GANAB, PTPRN, BMP7, VAMP2, NPDC1, PRRG2, RAPH1, SPOCK2, CPE, MAP4K4, EEF1B2, CST3, H1-3, RPL38, TENM1, HSP90AB1, FXYD6, ATP6V1G1, CDH6, COX7B, LMTK2, H2AC20, FARSA, PEBP1, CALR, FH, ACTA2, FGA, NUCB1, ATP6V1H, ADAM10, ATP5F1B, CYP11A1, TMEM63C, NPPC, GNAI2, PCSK1, LAMTOR4, TRPS1, DCN, QSOX1, SYT11, BMP3, BPNT2, TH, GPR37, PGRMC1, PCSK1N, CHGA, CHCHD4, PTPRN2, FAM222A, SYT1, ATP6AP2, SCG2, KDM6B, CHST1, PTTG1IP, GBA1, RPS17, COXFA4, SYT7, FAM174A, PLXDC2, HSPE1, MAN2B1, LMTK3, ACTG1, GALNT17, CTSB, FAM20A, CNPY3, DBH, SORT1, LRP11, ARID3C, HSPD1, SCN2A, APLP1, ASIP, SDF4, PENK, GAS6, CSN1S1, PNMT, HBB, INAFM1, H2AJ, PGF, RAB27A, PTPRR, H1-4, NPY, SYT4, TMEM123, SCG5, SLC24A2

Column: cn1c00133_si_003.xlsx-Fig_2C_D-Unnamed_2; cn1c00133_si_003.xlsx-Fig_9A_C-Gene_name
Caption: cn1c00133_si_003.xlsx
Genes (10): ADM, SCG2, PENK, SCG5, CHGB, VGF, SCG3, NPY, PCSK1N, CHGA

Column: cn1c00133_si_003.xlsx-Fig_3-Gene_name; cn1c00133_si_003.xlsx-Fig_S14-Gene_name; cn1c00133_si_002.xlsx-CG_Incubation_Unique-Gene_name
Caption: cn1c00133_si_003.xlsx
Genes (473): CLTA, PPIB, H1-0, ARSA, VSTM2L, ASIP, B4GAT1, VWA5A, GATD3, SAMM50, IDH3G, CALU, CDH6, SERPINI1, H1-4, YWHAZ, NDUFB10, PKDCC, TNFSF12, ST13, PCSK1N, ATP6V1E1, CTSB, PCSK1, NDUFA7, ATP5F1C, TMEM179, ACTA2, BACE1, CNPY3, PDHA1, CDC42, VAMP8, NUCB2, NME2, RPN2, SYT1, PPP2R5A, CARTPT, PAM, SELENOF, GLDN, COX7B, EIF1, HSD17B10, VSNL1, NDUFB5, AGPAT1, PSME2, GPI, BRD4, FBN1, CHST14, NPDC1, CPD, NDUFC2, NAPB, IDH3A, TWSG1, SSBP1, RASAL1, S100B, GANAB, HADHA, HSP90AB1, CFP, PDCD10, ATP5F1D, NUCB1, ITM2B, ANXA1, RPL24, RPL36, APOA2, CYP11A1, RPL32, SPOCK2, RPL21, GSTZ1, H2BC5, COX6C, SLC24A2, SCARB2, SPOCK1, ADAMTS12, RPS14, COA3, SYT4, CELSR3, ATP5PO, PGF, PTPRR, POMGNT1, MAN2B1, PLXDC2, RPS23, PARM1, RCN2, TGFBI, VAMP4, EIF4G2, ACADSB, ACAA2, RPL3, PTPRN, UQCR10, NPTX2, NDUFA13, PTPN9, PKIB, PTN, APLP1, SCAMP2, H1-2, NAPA, CSN2, CYB5R3, FAM20A, MT-CYB, MT-CO1, PTDSS1, PNMT, PLD3, CNTN1, H2BC12, SCG5, GNPTAB, CLU, FHOD1, ARPC3, CISD1, VKORC1, RPS29, CST3, DES, DDX31, EEF1G, RCN3, SEC61B, MRPL30, VAMP7, GBA1, SEZ6L2, RER1, FAM174A, MT-ND5, COX4I1, MT-ATP8, FURIN, ATP5PF, GALNT16, NPPC, CTSD, H1-10, APOA1, PDIA3, CPE, S100A4, PHB2, CHST7, OAT, GPR37, ARHGAP1, RLN3, EHD3, MAN1A2, SDHC, ACTG1, ACSL1, PRRG3, RPL34, APP, HIBADH, ALDH6A1, HADHB, CLTB, RAMP3, CDS2, PARL, NRSN1, GDAP1, PDHB, SUCLG2, NPY, FXYD6, P4HB, RPS20, COX8A, PRAP1, RPL23A, PRR12, YWHAG, DYNC1I2, NDUFB3, HSPD1, SURF6, RPS21, H2AC20, RHOC, HTRA1, RPL26, PPIA, GAL, SLC25A6, RPL7A, SRP19, PLXNB2, TMEM63C, NPPA, PRPSAP1, AK4, TUBB, ETFB, ATP5MJ, SCAMP3, RPS6, HMGB1, DYNLRB1, ETFA, DCN, SLC2A13, STMN1, BPNT2, S100A11, H2AC25, GALNT17, PRDX3, NCALD, LMNA, ETFRF1, PENK, GNG5, STC1, VEGFA, H1-3, SYT11, SCG3, TAGLN, SERBP1, ATP5PD, ATP6AP1, FDX1, RBP4, LAMTOR3, RPL13, HP1BP3, ATP5F1B, ATP6V1H, MAP1B, ASAH1, HSDL2, HSD17B4, SUCLG1, RPL8, ANXA2, BTF3, RPL4, NDUFA8, VAT1, FIS1, HSPE1, HIGD2A, TOMM7, ERP29, BMP7, FAM3C, SLC25A4, SORT1, RPL38, COXFA4, NIPSNAP3A, VGF, ZCCHC8, GNG2, UQCC4, EEF1B2, YWHAQ, RHOG, VIM, RAC2, LRRC59, GET3, LAMC3, OS9, VAMP5, PIM3, HSP90B1, EIF3F, HINT2, VWA1, NDUFB8, LANCL1, NDUFS3, MAN1A1, EHD2, UCHL1, FGA, CALR, PCBP2, RPS17, ATP5F1A, RAB27A, FAU, UBA1, TNFRSF6B, RPS11, HADH, MRPL41, RPLP0, HTATSF1, CHGA, GAPDH, H3-5, SLC6A2, RAB3C, SEC31A, RPL23, MDH2, ABHD11, LAMTOR5, SCG2, BSCL2, SLC25A5, EPB41L5, UQCR11, H2AX, UQCRC2, NDUFS1, PDHX, RAB35, TOLLIP, ECHS1, RPS25, DBH, ADAM10, TOM1L2, PCSK2, DKK3, SLC25A3, COX5A, LRP11, SDHA, COA1, CTSC, GNAS, AP1B1, ATP6V1B2, TIMP1, RPS18, LYRM4, SEPTIN7, COX7C, PARK7, CSN1S1, GLG1, HSPB1, RPL31, RPL29, RPLP1, TUBA1A, BMP3, CYB561, HPCA, NDUFA6, MT-ATP6, SCO1, SPEG, ARF6, CC2D1B, RRBP1, RPS12, CDH2, STT3B, ATP5PB, CTSO, TTR, COX6A1, NDUFA3, GSTK1, PPP2R1A, PTTG1IP, NDRG3, VAMP3, ATP6V1G1, S100A10, RPL6, LAMTOR4, RPL19, CHST1, ADM, SEM1, TMEM230, PLOD1, LAMP1, GLIPR2, ATL3, PLEKHB2, ATP6V1G2, CHCHD4, ACAT1, MYL9, PGRMC1, CHGB, H2AJ, LANCL2, SDF4, MACROH2A1, RPS3A, GNG12, COX7A2, ATP6V1C1, SLC38A10, CNN1, SDR39U1, RPS19, H2AZ1, IMMT, BCAP31, ACO2, ABHD16A, RPSA, EMILIN1, AIFM1, RPS7, PKM, GAS6, NPTX1, MADD, B2M, RPS5, TOM1, MIMS2, RPL22, GSTA1, ATP5MK, CYP11B1, RPL37A, SSR1, LTBP1, RPS27A, GSTA4, VWA5B2, SLC35D3, SRRM1, MYL6, ADAM22, ATP6V0D1, QSOX1, SEPTIN2, CBR4, FDXR, PRDX1, HBB, YWHAB, SLC35G2, HSPA9, APOO, PRRG2, CA11, ATP6V1A, RPS2, HNRNPA3, FH, COXFA4L2, DNAJC5, COL6A1, ETHE1, SCN2A, APPL1, PEBP1, PAICS, ECI2, PRELP
